Paper: PMC12830814
Gene lists read by software from the paper's tables and supplementary files (Rummagene). Names were converted to human gene symbols, whatever the organism studied; row order is not kept.

Column: 41598_2025_31471_MOESM1_ESM.xlsx-STable1-Unnamed_1
Genes (6): HSD11B1, CRP, IL1RN, TG, IL6, TNFRSF1A
